Paper: PMC9248879 (part 3 of 3)
Source: Rummagene, which extracts columns of genes from supplementary tables. Genes are given as human symbols even where the study used another organism, and not in the table's order.

Column: supp_gr.275831.121_Supplemental_Table_S2.xlsx-TP53-dependent_proteins-GeneName
Caption: Supplemental Material
Genes (2219): METTL8, PRSS56, MAN1C1, MYRF, PLXNB2, LACC1, SLC40A1, SNX2, PRXL2B, SLC29A4, PLAAT3, FOSB, ARL6IP6, SPATA21, NACAD, GM2A, PTGFRN, CCDC3, KIRREL2, PYGL, IKBKE, CLCN2, SNRNP40, ZNF441, CAMK1G, TBX1, ACAA1, POLR3K, OSBPL1A, CEP95, TTC39A, FBXO43, CD320, HSPA4L, AHRR, ALDH1A1, RFC2, SNED1, MGAT3, FDXR, ZNF195, PPAT, DIP2C, CABLES1, SH2D4A, PLPPR3, NR5A1, POLR1G, TLCD3A, DPH2, EBP, F7, IP6K3, UNG, TRIM66, SMPDL3A, TBC1D2, SPNS3, PCNA, C6orf62, SFXN4, AP4E1, IGSF23, IKBIP, ANTKMT, ASIC4, MAPRE2, ADAMTS1, ABHD15, CYP2W1, MVD, SLC18B1, PCP4L1, NEDD9, IL22RA1, RUMY2, ESF1, DOCK8, POLE2, LRATD1, SLC25A27, GLB1L2, SNN, EIF4EBP1, C1orf174, CSTF3, IGDCC3, PPP2R5D, IGSF8, CYP11B1, DUOX1, TGM5, TRIM22, GPX3, SHBG, DCDC2, NUDT19, ZC3HAV1L, LRRC3, SYNE3, SLC5A10, SLC35G1, CNOT6, MAPRE3, CYP3A4, VSIG10L, IFNAR2, MET, THOC6, NPIPB3, STRADA, CYB5D1, PLD5, NAT8, TMPO, SLC44A5, ZNF385A, HCN2, BHLHA15, RHBDL2, LRATD2, GNG4, OR56A1, GTPBP2, AGMAT, CD79B, BCL2, DUSP5, GNAL, FXYD2, APOL1, PLCD1, TBX4, CABYR, ACTA1, CDC45, SOCS2, ACY3, DIAPH3, FAM90A26, OTX1, CYTH1, TMT1B, HAUS4, CEBPZOS, BLCAP, DNAI3, GXYLT2, PRAP1, RB1, BCL2L14, JPH4, A1CF, RASSF8, ATP8A1, ACTB, H4C5, CDKN2B, ITPRIPL1, ZSWIM6, PKHD1L1, LMNB1, DCLRE1A, RRM2B, SHMT2, APOA5, POU3F1, PTCH1, IRAK2, NR2F2, C1QTNF6, KIAA1549L, MANEAL, PCSK5, ANP32E, EGR2, CYGB, DUOX2, ZC3H6, ANKRD65, GRID1, CASP10, NDUFB5, TICAM1, PDK2, OPRD1, SEPTIN4, C2CD4A, BPHL, GPHA2, SFRP4, WDR18, PCLO, C20orf96, FBXO44, YPEL5, MIF, INAVA, IFITM3, INKA1, SGK3, CENPO, PDE2A, ZNF682, TMEM200A, ZNF37A, APOA2, SERPINC1, SF3A2, LAMB3, MFAP3L, TENM1, PI15, WHRN, CAPN15, CHMP3, CDC6, SORBS3, CDK14, IL32, MAP3K12, EI24, LETM2, DES, CLDND2, HS6ST3, PPARG, PIH1D2, LGALS7, ANKRD52, TMT1A, SLC35C1, TMEM116, LDLR, C16orf96, NRIP3, ITPKC, UNKL, MRPL17, PLXDC2, POLR3G, STPG3, FOXF1, SLC16A10, TIMM21, C9orf152, ADGRG1, RARRES2, PLA2G12B, MT1F, MYSM1, NFE2L3, DPYSL2, RANGRF, DRICH1, RPS6KA5, RBP4, ANXA2, POU2F2, SIDT1, FSBP, MARCHF2, FOXN1, PXMP2, PRDM1, BICD1, SCD, TENT5A, LY6D, TRIM5, IL18, PFKP, LIMA1, H3C7, BBS7, TMEM177, ANKRD62, SPATA6L, RTN4RL2, HACL2, ZNF337, CFAP144, SLC2A11, CDKL1, KLLN, ARVCF, TBR1, CES1, PAFAH1B3, FUCA1, EVA1C, CHST13, SMN2, NBPF1, HTRA4, FAM151A, DZIP3, VPS37D, TMEM220, HSH2D, ITGAM, RIOK3, BCL9, MYO3B, IKZF4, ELAPOR2, SBK1, AMOTL1, TRIM63, H2AC4, ADCY1, DBN1, CALHM2, RAB1A, KCTD20, HPS5, RBMS2, TMEM147, WASF3, H2BC13, UNC5B, ATXN3, CDIP1, AKAP5, GAS2, GLDC, SNTB1, PRDX2, GLIPR2, TMEM143, ID2, NXT1, SLC25A34, TM7SF3, ZNF768, TSPAN1, FBLIM1, SALL1, KLHL12, SMYD5, TRPM2, ARHGEF37, MUC2, SPX, DDC, HUNK, TBL1X, RIN1, PLEKHF1, TSSK1B, TFAP4, URB2, LOX, PLOD1, ENHO, BTG2, PLEKHH3, HPX, FBXL19, SLC5A5, ATP2B2, PAQR4, RHBDD1, DNAAF5, TMEM62, ZNF658, MUC19, NR4A1, COLGALT1, S100P, FAM181A, GRWD1, RAPH1, MPP4, CHRNA4, NDUFB10, KLHDC7A, ECM1, RBM47, TPRA1, BCO2, KLHL30, AFAP1, CDON, H4C3, PDLIM2, TLE3, H3C2, SOX13, EPOP, FBXO6, ZNF425, DENND11, FNDC3B, GRK6, RSAD1, RTL5, CROT, IMPACT, ZNF30, PSTPIP2, MPC2, RAB21, TSHZ1, CENPW, GSDME, ANXA3, EBPL, UFM1, SREBF2, PML, IGSF9B, BMP8B, NPIPB11, G6PC1, SIGLEC14, SNX29, ARMC5, ABCB1, TPRN, ENG, ATG16L2, CBX8, ANXA6, VARS1, EFNA2, WRNIP1, FSTL3, TJP2, OTOF, INHA, PGM2, CAMKK1, H2BC11, NDRG2, PDE5A, CHST9, PDGFB, DENND6B, RIMKLA, STAT3, SSRP1, FASN, UNC13A, MYO9B, HLA-DOA, SRRM3, SLC45A4, ROR1, REXO2, PHC1, MCM5, UBE2H, PARP3, HS3ST6, GLP2R, SMARCD2, HKDC1, NEK6, PRPF18, TMEM41A, RBM38, TEAD2, NAGPA, VCL, GPSM1, CBLC, ZCCHC24, PLXNB3, GPI, ISYNA1, WNK4, FAM227B, C6orf163, PAK1, PRPSAP2, IZUMO1R, ERMP1, TBC1D2B, CENPV, ZMAT3, CTDNEP1, SLC39A14, PPFIA3, MT1E, MIIP, KCNE4, SMAD3, TIGD3, TLX2, ZNF182, PNPLA3, PGAM5, CEMIP, ADAM15, OR8G5, ALDOC, ETFB, NAALADL1, TCTN2, SESN1, INTS7, HADH, HMCN2, RINL, PAICS, GNAI2, ARHGAP23, LSM10, H2AC15, MPST, SESN3, PYROXD2, TLE5, SLC60A1, RTKN2, TNFAIP8, CCDC88C, HRC, MRPS34, FJX1, CEP170B, TMPRSS9, NOL6, CALML6, GRHL3, CES2, HOGA1, TMEM160, E2F1, SMAD6, GLYCTK, LRRC58, SCRN3, H2AC14, NREP, TMEM40, ERBB4, TBKBP1, AGT, CDKN2A, ANKRA2, SORCS3, FOXRED2, CATIP, H2BC5, CPEB2, SSX2IP, NUP62CL, CPN2, DTL, CBX2, HCN4, FBXO32, NSMCE4A, SLC12A4, TAP1, CYP4F11, RTN1, SMO, ARHGEF40, MMP9, CMBL, SMTN, GIPC3, LOXL2, SHROOM1, STXBP6, ACHE, KANK3, B4GALT1, SLC7A11, AKR1D1, WSB1, GLCCI1, ODF2L, LYNX1, CHURC1, LDB1, RNF43, ATP6AP2, ZMYND19, LSP1, LYRM9, NTN4, TAF3, NEURL2, RNF138, CLU, BBS4, PTPN18, SAT1, TMEM91, NRP2, ITIH5, SRSF2, DNAJB5, CLIC4, ASPG, CHIC2, MCM3, PHKA2, NET1, CLN6, EIF5A, ATAD3C, SLC25A43, SF1, RGL1, NT5DC2, SMPD2, ZNF79, ADPRHL1, SAMD11, CYRIA, RPIA, NKX1-2, CYFIP2, SULF2, VASN, ENTPD8, BMAL2, RECQL4, PRODH, CD3D, MIS18A, CARMIL1, FBLN5, LHX3, EPS8L3, SQLE, TUBGCP3, SEPHS2, NEU3, MBLAC1, TMEM198, PKN3, CDC42BPG, STARD5, VKORC1L1, RAB43, TPM4, TM9SF1, STOML2, RBKS, BACE1, CD109, ISX, FRMD3, NID1, FDX1, FBXW2, GSTT4, NOTCH4, GRB14, HNF1A, PDGFRB, PPRC1, PIP4K2A, CHML, TNFRSF14, SMAD9, ERG28, SMOC1, SH2D2A, ICMT, REEP2, ECT2L, TSC22D3, SELENBP1, COL16A1, POP7, CYP27B1, UBALD2, NUP188, SERTAD2, LGALS3, MXRA8, APOA4, LCE1B, H1-10, TP53INP2, SNX9, ADRA2C, PGK1, GGACT, SPATA17, ZNF383, RHOBTB3, ZFYVE1, ARL11, AARS1, ELOVL2, STX1B, WDR76, MLLT6, CXCL8, C4orf46, CMTM7, LTBP4, LPXN, H3C14, SPTSSA, CCDC90B, PRICKLE2, HAL, FBN1, RRS1, DPYSL4, SERPINA6, CRIP3, TRPM6, MACIR, LSS, PNKD, CHEK1, HCFC2, STAG1, GALNT10, MAP1A, NANS, POTEE, PADI3, DGKZ, NALF2, POPDC1, NKD2, DEPDC5, PHAF1, MARVELD2, FCHO2, QSOX1, LPIN3, BAIAP3, MANF, STN1, SLC37A2, CYSRT1, WDR47, ALPL, HK2, AGPAT4, H2BC12, KIF18B, ORAI3, PDE3A, ARHGEF11, CD248, CNOT9, DNAJC9, RBPMS, FHDC1, PMF1, UBE2QL1, NATD1, CYP4F12, NCK2, RAPGEF3, AXIN2, JCAD, FBXO22, SOX8, POLD1, TBCEL, GUCA2B, MAD2L2, PXDC1, FAM20C, CEBPD, IL21R, WDR4, METRNL, LGSN, NADSYN1, GPRIN1, IFI35, TGS1, GRB10, FAM43A, AQP3, COL4A3, AP5S1, CAVIN1, ZMYM3, MYD88, H2BC3, SRA1, MYOM1, CCDC112, FHOD1, AHSG, POLH, RFLNB, STIL, DHRS12, ZNF853, TRAP1, COTL1, TANGO2, CDH1, DNAH10, CNOT12, SLC16A5, MATN3, ADAM23, SDF2L1, NOTCH1, BEND3, OSBPL3, ICAM3, KIAA2013, KIF27, PTK2B, ZNF540, SOX7, SNTA1, PTPRE, MEX3D, ADCY3, NID2, MPP3, MIDEAS, FAM13C, LONP2, MOAP1, PMEPA1, ABCG2, ERO1A, MYBL2, SYDE1, NFE2, JAG2, MCUB, GBE1, OTP, ELAC1, BAHCC1, GADD45A, RNASET2, ZNF83, LRRC28, RASSF5, CPNE8, PPP1R26, PCSK9, LRIG1, DCPS, SARS2, TIMM44, PLEKHA2, PKLR, CLN8, CA14, TMEM8B, GTF3C3, INPP1, NHP2, GPRC5A, TTYH1, CYP4F3, FZD6, RFNG, TUBA1C, CTSC, SLC22A3, TMEM68, PASK, ZNF436, TEP1, GAST, PDE6C, TINCR, TMEM39B, UBA7, TNFSF10, YBX3, NT5E, ARHGEF25, CDC42SE1, NPIPB12, GLIS2, CA9, PIK3R3, TTN, OR52N4, KIAA1549, HAMP, PKDCC, MCTP2, GCC2, SCARA3, UNC93A, SH3BGRL2, BBS1, MAT2B, SEPHS1, MYO6, ADAMTS7, KEL, TCF3, POTEF, TLN2, HCN3, EDAR, ADAMTSL2, NCAPD3, EVPL, GPAT3, DGKA, SERPINA11, PCNT, NOD2, ABCA10, LIMK1, GPD1, MVP, RANBP1, ESPNL, PERP, ATP8B4, CHAF1A, ALDH7A1, NAB1, PTAFR, LPCAT4, USP1, SLC9B2, CDCA5, LEF1, RBM41, PLEKHM3, SIVA1, PDLIM3, MAZ, TICRR, CDCA4, AOX1, NMRK1, ZNF704, NAALAD2, TSPAN33, CNTNAP1, SLC13A4, OSCP1, MYBBP1A, HSPG2, SCN3B, TNFSF15, CIMAP1C, NFKBIB, IFITM2, SIRPA, STX12, SLC39A5, PALM, CDC42EP1, CCNG2, MICALL1, ADORA2A, H2BC14, TP53INP1, H2AC12, GPC1, ERBB2, CDC42EP5, VASH1, NHS, PROM2, JAM3, PRKAG2, HIPK2, COL4A1, WIPF3, PTRHD1, PHOSPHO1, CATSPERG, FBXO5, WNT9A, AXL, GPR153, PERM1, EPO, CTDSP1, VAT1, FKBP4, PLIN4, PPP1R27, ORC1, CIZ1, GRIN2C, TRAK1, RAB30, IGDCC4, DNAJC10, ERO1B, ZNF117, EPPK1, NTN1, CHAF1B, OR2B6, P2RY11, MTHFD1, PLEKHA7, ABL1, CARM1, CSRP1, SLC25A24, NPIPB4, HMGCL, MGAT5, UCN2, PPP2R3A, FGF1, NOPCHAP1, CERS1, CSF1R, DDX50, ZNF511, PRKAB1, CROCC, FAM174C, PARP12, MCM2, KRT15, AVIL, RGPD1, MRPS2, SEC14L2, GATA6, CSTA, STXBP3, SRSF8, NOTCH3, RNF207, ABCG1, LSM6, PHLDA2, PPP1R14A, MX1, PRPS1, SYTL2, SLC30A1, SLC43A1, RRP7A, ARHGEF1, SACK1H, NECTIN4, SUV39H1, ICAM4, SLC43A2, SCN2B, ITGAX, VANGL1, PTTG1, TNFRSF10A, TPM1, ARMC6, WDR20, PLEKHO1, DORIP1, CRPPA, TMEM121, VSIR, THEM6, NDUFC2, PODXL2, PKIG, NRM, CFAP74, EIF5AL1, ACLY, FAR1, EFCAB12, CCNK, CCDC85B, SELENOM, CAPS, TOX3, IFT20, ANO7, SKP2, TBC1D9B, HPR, FAM149B1, CRISPLD2, CCDC92, ADCK2, ARL2, IRAK4, CNN1, ACTR5, FUT3, KLHL7, SRRT, RENBP, FAM89B, PCDH15, KRT33A, TOM1L2, PANK2, OTOA, MRTO4, RPS27L, LIX1L, SH3PXD2B, TAGLN, ZNF749, GYG2, MYMX, CELSR3, RAB6B, TUBB2B, POC5, FOXS1, PLA2G4D, EAPP, CTHRC1, NBL1, DSC3, EBF4, OTOGL, PHF19, ATP5ME, SPON2, TPCN2, ABCC4, PRXL2C, AMDHD1, MSH2, DQX1, MEP1A, GAL3ST4, H2AC21, ESPN, GCDH, CYP3A7, PDF, SYNM, PLEKHG1, CD24, PRODH2, GABBR2, TESC, SPN, FRMD8, BARD1, ELL, PORCN, CGB7, MTNAP1, NR0B2, H1-5, NCF2, LIN28B, ARID4A, HRAS, INHBC, LURAP1, CD164L2, MUC6, SAPCD2, SNRPD2, FAM178B, MYO5A, COL7A1, CCDC85C, ARRDC4, SLC1A2, MYL9, PCYT2, RHPN2, TIGAR, TMEM74B, DSEL, H2BC18, MOB1B, TSEN54, ALG3, LAPTM5, PTBP1, PRELID1, RGMA, ITPKA, TPCN1, ZNF564, ORM1, ENDOD1, TXNIP, PTDSS1, ARHGAP10, AIFM1, POLR2I, ZNF816, IGFBP7, CACNA1B, MAPK3, ZNF430, TMEM53, KCNC4, ESYT2, VIL1, TBX3, ZFP90, RIIAD1, CELF3, PLK3, NIBAN3, LGALS7B, SPTLC3, TET2, ADA, CAD, FKBP5, TMEM14A, SDCCAG8, VARS2, INHBB, DBI, CCND2, HNRNPA0, MXRA7, GASK1B, MAGEB6, CCDC102B, MSH6, LRP8, SLC12A3, DNPEP, ZDHHC11B, APOF, IFRD2, CTBS, RIPPLY1, CSMD3, IMP4, CDKN2C, UNC45B, DDAH2, TMEM80, CITED4, EDARADD, FAXDC2, FOSL2, BCAT1, CSPG4, FGF19, MFSD12, ZDBF2, L1CAM, PIM1, TRIM38, STAT4, HGH1, MAP3K15, CPEB4, PTPA, SLC2A2, GALNT11, MLF2, MRI1, GRIN3B, PRKAA2, SLC16A13, ZAP70, PLA2G4C, MYDGF, SOCS4, TIFA, HCAR1, LMNB2, VWA1, XBP1, PLCB4, RNF39, CYP2E1, SETD7, KAT2A, KDELR1, MAML3, DBNDD2, PDLIM1, MED22, PLXND1, SNRNP25, HES5, AHDC1, ELFN1, PNRC1, RAD51C, ZNF211, XRCC3, SLC17A2, APOC3, SESN2, STK35, HHEX, FANCC, BLOC1S2, ACOT11, OR6B2, WT1, SIRPB1, ZNF28, CNPY4, TBX15, CALCOCO1, C3orf70, DHCR7, ACER2, CTTNBP2NL, CNGB1, RPP40, SP6, BMP7, SYNPO, LCE1E, NOLC1, CCDC141, QPCTL, IRX3, SLC5A9, ABCA5, POFUT4, CRACD, NHSL1, ARC, MLNR, DCP1B, SLC5A11, SLC4A8, CCDC40, TGFB1I1, NUP62, SLC44A2, PALD1, COL5A2, COLGALT2, IGFBP1, RAVER1, VILL, PLXDC1, GPCPD1, LRP4, S1PR3, ARAP3, H4C4, HPSE2, CLDN11, COL5A1, TMEM141, WFIKKN2, VWF, FGFR2, SLC39A10, HSPBP1, ST3GAL1, APAF1, WDR62, SP5, HBP1, NT5DC4, TPPP2, GLS2, CAMK2N1, APOL2, PSD, KPNA1, TREH, CA7, RAB5IF, CARMIL2, HMMR, C2, RANBP10, EMID1, SCGN, ASPHD1, RAB15, SLBP, HHAT, KCTD14, ZNF385D, FBL, ZSCAN30, PMP22, TNXB, ZNF395, CACNA1D, TPMT, MCM10, PPA1, KRI1, RIMS4, HP, TM7SF2, GPR87, JADE1, CENPM, H4C1, STK11IP, DEPP1, METTL1, CKB, ARHGAP22, RNF144B, CLCN5, H4C8, SLC38A11, MAFB, MYADM, ZNF184, VMAC, RMDN2, IMPA2, DZIP1, PGF, CCDC62, MARCHF8, ENDOG, UGT2B4, SERPINA7, LYAR, MCM7, SEPTIN11, GAS2L2, SRD5A3, CARD9, XPC, ZBTB12, ZNF561, NLRX1, OSBPL10, CHD5, ESAM, VAX2, SLC2A4, FZD7, SPINDOC, RIOX1, PPM1D, SEPTIN3, RNF19B, H2BC9, CLDN6, SPMIP9, SERPINE1, MALT1, GLUD1, DKK3, SRM, MIB2, ANKRD27, ZDHHC14, ARSB, DNAAF3, KISS1R, ST18, MBOAT4, LBR, L3MBTL4, THAP11, CLPP, OGDHL, XYLB, CENPI, PARD6G, CHRAC1, ATOSA, CGN, LPAR6, PLCB3, CACNG1, PLEKHJ1, CCDC69, H2AC16, RCC1, RXRA, RASL10B, SLC23A2, APOO, GDNF, TYRO3, AK1, ESYT3, ELP5, RHOF, ERLIN1, EDA2R, SNX32, TTC38, MPND, PLEKHG3, TMTC2, SLC25A37, ZNF423, SUSD6, SAMD1, ATAD2, TMBIM1, ZNF563, C1QL3, VCF1, DBF4, P4HA2, AKAP9, TNNC1, OR2J3, PTPRB, SVIP, MYH10, EFNB1, TSPAN11, ASGR1, RALGDS, GPR35, DKC1, SSBP4, APTX, NOXA1, FPGS, IGF2BP1, PEX5, MRGBP, PLAUR, TTC12, NCBP2AS2, GREB1, RARG, RHOD, FAM222A, SPACA9, KIF12, FGFR4, TNNT3, AURKB, ASGR2, TNFSF4, CAMSAP3, BAIAP2L2, CACNG4, SYTL1, WDSUB1, ACTA2, CPSF4, CSDC2, MT1G, AKT3, RFFL, DRAXIN, ZFHX2, GSTM4, DGKK, TNFRSF10B, NIPAL1, SYNJ1, ENPP7, PVR, IL33, CIITA, ASTN2, ZNF846, MR1, ZYX, AKAP1, EMB, ITGA1, ANKUB1, LYN, SMIM38, C8A, BRME1, RBFA, PODXL, SH3RF2, SLC48A1, SPC24, CDK2, TEX9, ERBB3, SMYD2, MRPL16, CLTRN, CYP51A1, H2AX, LMO4, SLC68A1, KRABD3, BGN, PROZ, SIX5, MCRS1, TCF19, CASKIN1, CSGALNACT2, CARF, MLKL, ACTN1, NOP56, SNAI3, THBS1, FZD4, UHRF1, ERCC2, RGS3, CXCR2, GOLGA8B, SDC4, MDM2, WWC3, MEX3A, SOAT2, SPATA33, CBX4, MTTP, EPHA1, NAT10, ZNF440, MAST4, PLA2G2A, TCP11L1, OR2H1, SLC34A1, SNRPB, PCDHA4, DENND1C, CD19, APLP1, CERS5, ARHGEF3, CLGN, VGLL3, CD82, CDK5, TUBA4A, FABP1, HNF1B, RNF217, TBCB, SERPINI1, SHROOM3, ERF, GOLGA1, POLE4, DEGS2, PLTP, MLH1, PLA2G6, CCDC12, CATSPERD, CLDN2, TELO2, APOBEC3C, ZDHHC11, MICALL2, PEAR1, SIAE, TMTC3, CYP1A1, SLC25A47, BMP8A, NUPR1, ALDH16A1, NR2F1, ASIC1, FGB, MAST1, SLC25A45, CYP3A5, SLC4A11, CAPN2, BMP1, CCDC28A, FAM185A, TCOF1, HOXC9, CGNL1, NOD1, EBI3, SPRYD7, EMP2, NAAA, MUC13, RPS6KA1, EPHX2, CREBRF, SEMA3G, MAST2, RAD52, AHNAK2, B3GALT1, FLYWCH1, CEL, PTGES, C10orf88, MCM4, CAMKV, MPZ, PTGR2, RIPK2, TMEM98, LRP10, PHAX, CYP26A1, TET3, SLC2A1, ING1, C1S, ISL2, ZNF367, GFI1, HCAR2, DEPDC1B, PRMT1, FTL, INTU, GNAI1, PAH, ANO4, MGAM, FYB2, CNP, EXO1, CCNJL, CPT2, CYP7A1, XAF1, CCDC68, PAK4, RHCE, NEIL2, IGFLR1, TEX15, DST, DAXX, ERMARD, GRIP2, ADISSP, NPC1L1, ANPEP, IFNGR2, TERT, SULT1C4, SORBS2, TMEM37, N4BP2L1, DNAJC18, EFNA1, SLC1A5, CLPB, CSNK1G1, NEB, RAVER2, MAP3K11, TREM2, ZBTB5, HSPA12A, TMEM107, CEP85L, CPA6, GPSM3, LRPAP1, ITGA3, AMZ2, SLC35G2, MIMS2, BTBD8, ALLC, PFAS, VAV3, RASAL1, KATNB1, HEY1, TFPI2, ISM2, GCKR, FAM117A, ABHD4, S100A4, ATG4A, ZNF780A, PIP5K1B, KLF13, DTX4, NPIPB5, GABARAPL2, CPE, MATK, MT2A, DAO, RIC3, FUT6, CCNE2, TMOD1, RAMP2, NTPCR, TGFBR1, RASD1, BCL2L12, MTARC1, BAG2, SLC25A40, MYO7A, GLTP, KIF5A, ORMDL3, DGKI, TMEM51, ADH4, DLAT, ZNF710, E2F2, H3C13, FADS3, TKFC, TOE1, TMC8, ARG2, B3GNT3, RETSAT, TMPRSS3, CFAP410, PCTP, BDH1, FAM177A1, PROCR, DNAAF2, C1QBP, MGST1, BCAR3, GUCY1A2, FXYD5, MYT1, SLC2A3, SEC22A, POGLUT3, SH3RF3, CPN1, DMBT1, HCAR3, TRIM2, LEAP2, GPRC5B, MCRIP2, ACOX2, SLC17A4, PLAU, TRIM3, FBXL2, SSTR5, PDE4C, DRC11L, FBN2, CISD3, ELOVL6, POU2F3, PITX1, IFT172, OPHN1, HABP4, BBC3, CDK4, ATP1A2, BCS1L, INKA2, MFGE8, ARSL, CALHM1, POLA1, TP53I3, B3GNT7, CST5, RABEPK, MAF, SHMT1, AMHR2, CFAP251, FERMT2, PTP4A3, C8orf58, TPI1, FMO5, PITPNC1, LTBP2, ANKS4B, RNF220, PDE9A, TRMT61A, PSRC1, SLC35E4, TWF2, KIF3B, ALG1L2, PM20D2, DNAH3, FCRLA, CYP39A1, NFIX, STEAP1, SPEG, ODAM, LARGE2, GEMIN4, LAMP3, SCN4A, TAF6L, CHST6, C2orf66, FGFR3, LRRTM4, ZNF683, LSM14B, SORCS2, PPAN, TECR, TGM4, MUC16, BACE2, GSTM3, CYP3A43, TMC7, FADS2, GLRX, EED, PNPO, DUOXA2, MEI1, PGP, ZNF491, PHYH, SGK2, SERPINE2, SLC52A1, GPER1, COL9A2, IL1RN, OTOS, PRPS2, MAPK11, PUS1, MAEL, MAGED4B, TRIB3, GATM, MRPL33, DOK4, RAC2, METTL27, MAOA, TRIOBP, CLP1, ANAPC15, IGFALS, PHLDB3, LRP2BP, UCK2, RABL2B, ZNFX1, MYCN, ISCU, DNAH2, BRMS1L, PECR, TMEM131L, BAK1, HCFC1, ZNF628, MINDY3, AP1M2, AGFG2, FOXJ1, DIPK1A, ACTL8, CCDC183, SYT8, ZNF385C, AKT1S1, CNTN1, KCTD15, ASAH2, MCM6, BCLAF3, HMGB3, DHRS13, RAB32, PRKG1, PCDHGC3, SRGAP3, OLFML3, SH3RF1, GCM1, WFDC2, TRIP13, MRPL4, NPW, SLC12A5, CYP4F2, LHX6, FRMPD2, STX6, NGEF, ZNF654, PEX1, FRMD5, KCTD1, PAQR7, LCE1C, PIERCE1, TSLIG3C, PLCXD2, PATZ1, TMED1, SLFN5, KANK2, COCH, TMEM63B, NCR3LG1, PAQR9, HES2, MAGEH1, PYCR1, SDHAF4, USH1G, MISP, MAP3K20, PGAP1, WWC1, SPATA7, KCTD6, PCOLCE2, UPK3A, TUBB, KIF26B, NME4, PECAM1, APOH, MRPS26, ACAT2, BTD, BTBD10, POLD2, VAMP8, MOSPD1, FOXQ1, OLFML2A, TSEN15, PABIR3, GTF2IRD1, KLF16, DCTPP1, ZNF550, PCK2, TUBA1B, IDUA, LOXL1, STAT1, GINS2, ADGRA2, FAM111B, MARF1, KLF7, OGG1, VDR, STAB2, RBM18, RDX, PGM1, DRC7, MUC5AC, ATP5MC1, OR2J2, CEP76, TNRC18, TMEM175, TNNI2, PPFIBP1, VASH2, PLD6, DNAJC21, FIGN, TTC39B, FDPS, RALGAPB, TAT, CPAMD8, B4GALNT4, LOXL4, EMP3, NTAN1, PBK, MUC17, EFHD2, SYN3, CDC25A, MAMLD1, GORASP1, ZNF699, KAT2B, IGFBP4, ZNF33B, IFT56, ZNF468, ACSS1, PRKX, RRAD, A4GALT, PTPRK, TFR2, ILDR2, SLC19A3, FANCA, DLL3, PTPRU, USP2, KLHL24, ATP9A, PIDD1, SLCO2B1, TCP11L2, DDN, ALOX5, TFB1M, TMEM109, YPEL3, ITM2B, ADAMTS9, HIRA, SLC6A14, PCYT1B, BCAS1, SLC13A3, TMCC1, OVOL1, TIMM50, EPN3, RTKN, TP53I11, NPDC1, ZBTB7C, DHX37, TUBA4B, CDCA7L, FREM1, MYO7B, DCLRE1B, F5, GGT6, P2RY2, SWT1, ANKRD9, ENO3, ARL13B, TMEM229B, GTPBP3, STRA6, HIGD1A, PDCD4, SIDT2, FIBCD1, ARMC7, OGA, UBR1, ABCC11, FXN, SEMA3F, KPTN, PLEKHB1, ZNF486, FTSJ1, LCN15, PPIB, BTG1, MTHFD2L, SS18L2, OGFOD3, HNF4G, PMAIP1, DUT, IFITM1, CDK5R1, NCOA7, CTNS, DONSON, CREB3L3, GPX4, MYO1G, CCDC39, C1orf210, RAB37, MTSS1, H2AC13, AQP7, POLE, DIS3L, HMGA1, ZBED3, ANXA13, PADI4, VASP, LRFN1, TSPAN18, CRLF1, GNMT, PHGDH, PLEKHG4, FEZ1, NRGN, ABCA12, CHRNA2, E2F7, GABRE, ASB4, DHX33, ASPSCR1, TFDP1, FBXO17, SUGCT, LAMC3, BIRC7, GALNT6
